Paper: PMC7531795
Gene lists read by software from the paper's tables and supplementary files (Rummagene). Names were converted to human gene symbols, whatever the organism studied; row order is not kept.

Column: pone.0240149.s001.xlsx-Set2-Gene_name; pone.0240149.s003.xlsx-p_Lung_infection_seeds-Unnamed_0
Caption: a set of human coronaviruses host interactome retrieved through manual curation of scientific publications (**S1 Table**)  Characterization of the different sets of proteins associated to COVID-19.1) coronavirus-host interaction set (including SARS-CoV-2 entry points), 2) lung-cells infection set, and 3) acute respiratory distress (ARD) set that is composed of 6 subsets (Alveolar macrophages, Monocytes, Neutrophils, Intermediate phase ARD, Late phase ARD and ARD cytokine storm). Proteins are listed by their UniProtKB identifier and under Effect the type of action of the protein is described: 1 (Being the protein more active contributes to the pathological effect of the motive) 0 (Being the protein less active contributes to the pathological effect of the motive).(XLSX)  Click here for additional data file
Genes (47): BATF2 C2CD4C CCL20 CFB CILP2 CMPK2 DDX60 DTX3L EIF2AK2 HELZ2 HERC6 IFI16 IFI27 IFI35 IFI44 IFI6 IFIH1 IFIT1 IFIT2 IFIT3 IFITM1 IGLON5 IL1A IRF7 IRF9 ISG15 KCNJ2 KRT4 MUC6 MX1 OAS1 OAS2 OAS3 OASL PARP10 PARP9 PLSCR1 REC8 RIGI RNF224 SAMD9 SAMD9L SERPINB7 SP110 STAT1 THEMIS2 TRIM14

Column: pone.0240149.s001.xlsx-Set3-TOTAL-Gene_name
Genes (282): ABCC3 ABTB3 ACER3 ACOT4 ACP5 ADAM28 ADGRG5 AGRP AHSP AIM2 AKR1C1 AKR1C2 AKR1C3 ALAS2 ANKRD22 AOAH APOC1 APOE ARG1 ARRB1 ASGR2 ATF3 ATP1B1 AVPI1 AXL BACE2 BCAT1 BHLHE41 BPI C1QA C1QB C1QC CCDC9B CCL13 CCL2 CCL20 CCL23 CCL3L3 CCL5 CCL8 CCR3 CD177 CD1D CD244 CD247 CD83 CDK5RAP2 CEBPD CFD CH25H CHI3L1 CHST15 CLCN4 CLDN23 CLDN7 CLEC4D CLU COLEC12 CORO1A COXFA4L3 CRACDL CRISPLD2 CSF1R CTSG CTSL CX3CR1 CXCL16 CXCL5 CXCL8 CXCL9 CYB561 CYP1B1 CYP27A1 DAB2 DEFA4 DHDH DYRK2 DYSF E2F2 EFHC1 EGR2 EIF4E3 ELANE EMP1 ENPP4 EPAS1 EPB42 ERCC1 ERRFI1 ETS2 EXOSC4 F5 FABP4 FAM241B FBN2 FGD5 FGF13 FKBP5 FLVCR1 FOXC1 FPR3 FRAT1 FRMD4A GADD45A GALNT14 GALNT6 GAPT GCH1 GCHFR GIMAP4 GIMAP6 GLDN GNLY GPER1 GPNMB GPR162 GPR84 GPX3 GRB10 GYG1 GZMA GZMB GZMH HBB HBD HBEGF HLA-DMB HLA-DOA HLA-DPA1 HLA-DPB1 HLA-DQA1 HLA-DQB1 HLA-DRA HLA-DRB1 HLTF HP HPGD HS3ST3B1 HTRA4 HVCN1 ICAM3 IDNK IDO1 IFI27 IFIT3 IL18 IL18R1 IL18RAP IL1A IL2 IL4 IL5RA IL6 IL7R INF2 IPO4 IRAK3 ITGA4 ITGA7 ITGB5 ITM2C JUN KCNAB1 KCNE1 KLHDC8B KLRB1 LGALS12 LGMN LHX4 LILRA3 LMNA LPL MAOA MAP2K6 MAPK13 MAST4 MCTP1 MEF2C MLPH MMP8 MPO MS4A3 MS4A4A MSR1 MSRB1 MTARC1 MTHFD2 MXRA7 MYO10 NACC2 NAIP NFE2 NHS NKG7 NLRP3 NRP1 OLAH OLR1 OPLAH P2RY10 PADI4 PCOLCE2 PDGFC PHACTR1 PLAC8 PLAU PLEKHO1 PMP22 PPARG PPIC PRF1 PRKCB PROK2 PROS1 PRSS33 RAB37 RAB7B RABGAP1L RASSF2 RGCC RGS12 RGS18 RIPOR2 RMDN3 RNASE2 RNASE3 RPGRIP1 RPH3A RPS6KA5 S100A12 SAMSN1 SCD SDC2 SDSL SEL1L3 SELL SH3PXD2A SLAMF8 SLC11A2 SLC16A10 SLC19A3 SLC26A11 SLC47A1 SLC4A1 SLC51A SLCO2B1 SMPD3 SPINT1 SPIRE1 SPNS3 SPP1 SPRED1 STOM SULF2 TBC1D8 TDRD9 TENT5C TESC TFRC TIGD3 TLR5 TM4SF19 TMEM158 TMEM51 TMEM71 TMEM74B TMT1B TNF TNFSF10 TRAF3IP3 TSPAN13 VEGFA VMO1 VNN2 VSIG4 VSIR VWA5A ZDHHC19 ZDHHC20 ZNF329 ZNF692 ZSCAN18

Column: pone.0240149.s001.xlsx-S3-Alveolar_macrophagues-Gene_name
Genes (101): ABCC3 ACOT4 ACP5 AGRP AKR1C2 AKR1C3 APOC1 APOE ATF3 ATP1B1 AVPI1 AXL BHLHE41 C1QA C1QB C1QC CCDC9B CCL13 CCL2 CCL20 CCL23 CCL3L3 CCL8 CD83 CH25H CLDN23 CLDN7 COLEC12 COXFA4L3 CTSL CXCL16 CXCL5 CXCL8 CYP27A1 DAB2 DHDH EGR2 EMP1 ENPP4 EPAS1 ERRFI1 FABP4 FAM241B FGD5 FPR3 FRMD4A GCHFR GLDN GPNMB HBEGF HLA-DOA HLA-DQA1 HLA-DQB1 HTRA4 IFI27 IFIT3 IL1A IL7R INF2 ITGB5 JUN KCNAB1 KLHDC8B LGMN LMNA LPL MAPK13 MLPH MSR1 NRP1 OLR1 PCOLCE2 PHACTR1 PLAU PMP22 PPARG PPIC PROS1 RAB7B RGCC RGS12 RMDN3 SCD SDSL SH3PXD2A SLAMF8 SLC11A2 SLC16A10 SLC19A3 SLC47A1 SLCO2B1 SPIRE1 SPP1 SPRED1 TFRC TM4SF19 TMEM158 TMEM51 TMEM74B VMO1 VSIG4

Column: pone.0240149.s001.xlsx-S3-Monocytes-Gene_name
Genes (64): AOAH ASGR2 BPI CD1D CD244 CD247 CEBPD CHST15 CORO1A CRISPLD2 CTSG CX3CR1 CYP1B1 DEFA4 DYSF E2F2 EIF4E3 ELANE F5 FBN2 FRAT1 GAPT GIMAP4 GIMAP6 GNLY GPER1 GZMA GZMB GZMH HBA2 HBB HBD ICAM3 ITM2C KLRB1 LILRA3 MPO MS4A3 MSRB1 MTARC1 NACC2 NFE2 NKG7 PADI4 PLAC8 PRF1 PRKCB PROK2 RAB37 RASSF2 RGS18 RIPOR2 RNASE2 RNASE3 S100A12 SELL SULF2 TENT5C TESC TMEM71 TNFSF10 TRAF3IP3 VNN2 VSIR

Column: pone.0240149.s001.xlsx-S3-Neutrophils-Gene_name
Genes (112): ABTB3 ACER3 ADAM28 ADGRG5 AHSP AIM2 AKR1C1 ALAS2 ANKRD22 ARG1 ARRB1 BACE2 BCAT1 CCR3 CD177 CDK5RAP2 CFD CHI3L1 CLCN4 CLEC4D CLU CRACDL CSF1R CYB561 CYP1B1 DYRK2 EFHC1 EPB42 ERCC1 ETS2 EXOSC4 FGF13 FKBP5 FLVCR1 FOXC1 GADD45A GALNT14 GALNT6 GCH1 GPR162 GPR84 GPX3 GRB10 GYG1 HBD HLA-DMB HLA-DPA1 HLA-DPB1 HLA-DRA HLA-DRB1 HLTF HP HPGD HS3ST3B1 HVCN1 IDNK IDO1 IL18R1 IL18RAP IL5RA IRAK3 ITGA4 ITGA7 KCNE1 LCN2 LGALS12 LHX4 MAOA MAP2K6 MAST4 MCTP1 MEF2C MMP8 MS4A4A MTHFD2 MXRA7 MYO10 NAIP NHS OLAH OPLAH P2RY10 PDGFC PLAC8 PLEKHO1 PRSS33 RABGAP1L RPGRIP1 RPH3A RPS6KA5 SAMSN1 SDC2 SEL1L3 SLC26A11 SLC4A1 SLC51A SMPD3 SPINT1 SPNS3 STOM TBC1D8 TDRD9 TIGD3 TLR5 TMT1B TSPAN13 VNN1 VWA5A ZDHHC19 ZDHHC20 ZNF329 ZSCAN18

Column: pone.0240149.s003.xlsx-d_Pirfenidone_top_scores-Unnamed_2
Caption: the drugs and the top-scoring proteins associated to the host-key points (results detailed in **S3 Table**)  Results of the GUILDify v2.0 web server analysis.Sheet (a) summarizes the overlap between the top-scoring proteins associated with the drugs and the top-scoring proteins associated with SARS-CoV-2 infection sets. Sheet (b) contains figures that illustrate the overlap between top-scoring proteins associated with drugs and with SARS-CoV-2 infection sets. Sheet (c) contains the Gene Ontology enriched functions for the top-scoring proteins from both the drugs and the SARS-CoV-2 entry points. Sheets (d) to (k) contain the scores of the top-scoring proteins associated with the drugs and the host-key points. Sheets (l) to (q) contain the seeds associated with the drugs and the host-key points.(XLSX)  Click here for additional data file
Genes (153): ABCC6 ADAMTS1 ADAMTS4 AFF1 ARHGAP12 ARHGAP9 ATF6 BACE1 BGN BICD1 C11orf52 CASP8 CCDC14 CCDC97 CDO1 CEP164 COL23A1 COQ9 COX11 CRISP3 CTSF DCN DNAJB4 DSG3 DUSP1 DUSP10 DUSP16 DUSP2 DUSP22 DUSP26 DUSP4 DUSP6 DUSP7 DUSP9 DYRK1B EDA EEF2K EGR4 ELK1 ELK3 ELK4 EP300 EPB42 ERICH2 ETV1 FBN2 FPR1 FURIN GDF15 GMFB GORASP2 GPC1 HSF4 HTRA2 IAPP ICOSLG IFNAR1 INTS6L ITM2C JDP2 JUN JUNB KLK14 LTA MAFA MAP2K3 MAP2K4 MAP2K6 MAP2K7 MAP3K10 MAP3K7 MAPK11 MAPK12 MAPK13 MAPK14 MAPKAPK2 MAPKAPK3 MAPKAPK5 MAZ MBP MCHR2 MCOLN3 MKNK1 MKNK2 MMP14 MMP17 MRC1 MSTN MT-ATP8 MT-ND2 MUC12 NAGPA NCF1 NFATC1 NFATC3 NFATC4 NKTR NOXA1 NT5DC3 OR2L13 PACS1 PDGFA PDGFRL PDIK1L PDX1 PI4K2B PKN1 PLCB2 PLEKHA3 PMCH PRTN3 PTPN7 PTPRR RC3H1 ROBO1 RPL41 RPS6KA4 SCN8A SCO1 SELE SERPINB8 SETSIP SH2D1A SH3BP5 SLC12A2 SLC15A1 SLC36A4 SLC9A1 SNTB1 SORCS1 SORL1 SPAG16 SPAG17 SPINK5 SPOCK1 STK39 STRIP2 SUPT20H TAB1 TGOLN2 TIMP4 TMEM63B TNF TNFSF13 UGT2B10 UNC50 USP54 VWF ZNF142 ZNHIT1 ZP3 ZP4 ZSWIM1

Column: pone.0240149.s003.xlsx-e_Melatonin_top_scores-Unnamed_2
Genes (146): ABCC5 ACSM2B ADAMTS13 AHRR ALKBH7 ANGPTL4 ARFGAP2 ARHGEF15 ARSB ART1 ASCC1 ATAD3C ATP9A BDNF BLCAP BTNL8 CACUL1 CALR CD1D CD300LD CHD9 CHST9 CLDN5 CXCL1 DNAH2 EBAG9 EOLA1 EPSTI1 EPX ESR1 F5 F8 FCRL4 FFAR1 FOXL2 GKN2 GLCE GNA11 GNAI1 GNAI2 GNAI3 GNAQ GNB2 GNB3 GNB4 GPR50 GREB1 HEATR4 HLA-C HLA-E HNRNPA1L2 HOXD12 HTR2B IL17B IL17C IL17RD IL17RE IL25 ITM2C KDM4B KLK14 KLK9 KLRC3 KLRD1 KRT37 LPL LUZP2 MACROD1 MARCO MBL2 MED1 MED10 MED12 MED13 MED14 MED16 MED17 MED20 MED21 MED23 MED24 MED25 MED30 MED6 MED7 MRPS17 MTNR1A MTNR1B MUC6 NCCRP1 NCOA1 NCOA4 NCOA7 NDRG2 NPPA NPPC NQO2 NR0B1 NR0B2 NR1H4 NR2F1 NR2F6 NSD1 PABPC3 PABPC5 PAGR1 PGC PI4KA PLA2G7 PNRC2 POF1B POLR2K POU2F2 PPARGC1B PRDM2 PSMC3IP RARB REXO4 RFX4 RPL36AL SCAND1 SCARF1 SEMG1 SEMG2 SENP5 SIGLEC8 SLC2A9 SLC30A9 TBR1 TCF7L1 TFF1 TFF2 THEM6 TRIL TRIM59 TSHB TSHR TUBAL3 VPS13D VWF WDR5B ZDHHC21 ZDHHC22 ZDHHC7 ZNF398 ZNHIT3

Column: pone.0240149.s003.xlsx-f_Combination_top_scores-Unnamed_2
Genes (145): ABCC5 ABCC6 ADAMTS1 ADAMTS4 AHRR ALKBH7 ARHGAP12 ARSB ASCC1 ATAD3C ATP9A BDNF BLCAP BRI3 BTNL8 C11orf52 CACUL1 CALR CCDC97 CD1D CD300LD CDO1 CHD9 CLDN5 COL23A1 CTSF CXCL1 DNAH2 DSG3 DUSP1 DUSP10 DUSP16 DUSP2 DUSP22 DUSP4 DUSP9 EBAG9 EDA EEF2K EGR4 ELK4 EOLA1 EPX ERICH2 ESR1 F8 FCRL4 FOXL2 FURIN GDF15 GKN2 GLCE GNAI1 GNAI3 GNB2 GNB4 GPC1 GPR50 GREB1 HLA-E HNF4A HTR2B ICOSLG IL25 ITM2C JUNB KLK14 KLK9 KRT37 LUZP2 MACROD1 MAFA MAP2K6 MAPK11 MAPK12 MAPK13 MAPK14 MAPKAPK5 MCHR2 MCOLN3 MIDEAS MKNK2 MMP17 MRC1 MSTN MT-ATP8 MT-ND2 MTNR1A MTNR1B MUC12 MUC6 NAGPA NFATC4 NKTR NOXA1 NPPA NQO2 NSD1 NT5DC3 OR2L13 PABPC5 PACS1 PDGFA PGC PLA2G7 PLEKHA3 PMCH PNRC2 PPARGC1B PSMC3IP PTPRR RARB RFX4 ROBO1 RPL41 SCARF1 SCN8A SEMG1 SEMG2 SENP5 SERPINB8 SIGLEC8 SLC30A9 SORCS1 SPAG16 SPAG17 SPINK5 SPOCK1 TBR1 TCF20 TCF7L1 TFF1 TFF2 TIMP4 TMEM63B TNF TNFSF13 TRIM59 UGT2B10 VWF ZDHHC21 ZNF142 ZP3 ZP4 ZSWIM1

Column: pone.0240149.s003.xlsx-g_Entry_points_top_scores-Unnamed_2
Genes (150): A2M ABCC6 ACE2 ACSL1 ADAMTS1 ADAMTS13 ADAMTS4 AGT AGXT AHI1 ALG10 ALG3 ALG5 ALG6 ALG8 AMFR APOB ARL1 ASGR1 ATF6 ATG2A ATG4C ATP13A1 ATP2C1 ATP8A2 BACE1 BSG CAMKMT CASP12 CNIH4 COL23A1 CRISP3 CWH43 DCPS DMKN DNAJB9 DNAJC1 DNAJC19 DPYSL5 DSG3 EDA EEF1AKMT3 EIF2AK3 ENDOG ENTPD5 ERGIC2 ERLEC1 F8 FKBP7 FURIN GANAB GGPS1 GHRH GHRHR GHRL GHSR GOLPH3L GOLT1B GOSR1 GPX7 GSG1 HFE HLA-B HLA-C HNRNPA1L2 HTR3A IAPP INSIG2 INVS ITM2C KCND3 KLK14 KLRG1 KTI12 LCT LDLR LIPC MCHR2 METTL21A METTL21C METTL22 METTL23 MKS1 MLN MLNR MMP14 MROH5 MSTN MTNR1A MTNR1B NAGPA NTS NTSR2 OR2L13 OS9 PACS1 PAPOLB PCSK7 PDGFA PDIA2 PDILT PIGT PMCH POMT2 PPP4R4 RAB24 RER1 RMDN3 SEC11C SEC31B SERPINB8 SFTPC SGTB SH3BP4 SIGMAR1 SIL1 SLC15A1 SLC16A3 SLC16A4 SLC25A32 SLC9A9 SORCS1 SORL1 SPINK5 STX16 SURF4 SYVN1 TCTN1 TEX261 TGOLN2 THBS1 TMED10 TMED2 TMEM132A TMEM17 TMEM62 TMEM67 TMPRSS2 TNFSF13 TSHR TUSC3 UPRT USP17L7 VWF WIPI1 ZMPSTE24 ZP2 ZP3 ZP4 ZSWIM7

Column: pone.0240149.s003.xlsx-h_Entry_points_no_furin_top-Unnamed_2
Genes (148): AASS ACE2 ACSL1 ACSS1 ADAM2 AGT AGXT AHI1 ALG10 ALG3 ALG5 ALG6 ALG8 AMFR APOB ARFGAP1 ARL1 ASGR1 ATF6 ATG13 ATG2A ATG3 ATG4C ATL2 ATP13A1 ATP2C1 ATP8A2 B9D2 BSG CAMKMT CASP12 CC2D2A CLGN CNIH4 CTSA CWH43 CXCR1 DCPS DESI1 DMKN DNAJB9 DNAJC1 DNAJC19 DPYSL5 EIF2AK3 ENDOG ENTPD5 ERGIC2 ERLEC1 ERLIN2 F8 FBXL4 FCHSD2 FKBP7 FPGT GANAB GGPS1 GHRH GHRHR GHRL GHSR GOLPH3L GOLT1B GOSR1 GPX7 GRIA3 GSG1 GSS HFE HLA-B HLA-C HNRNPA1L2 HTR3A INSIG2 INVS KCND3 KTI12 LCT LDLR LIPC MAP3K8 MC3R MC5R MCHR2 METTL18 METTL21A METTL21C METTL22 METTL23 MKS1 MLN MLNR MROH5 MTNR1A MTNR1B MVK NTS NTSR2 OS9 PAPOLB PCSK7 PDIA2 PDILT PIGT POMT2 PPP4R4 QPCTL RAB24 RER1 RMDN3 SEC11C SEC31B SEL1L SFTPC SGTB SH3BP4 SH3GLB2 SIGMAR1 SIL1 SLC15A1 SLC16A3 SLC16A4 SLC25A32 SLC9A9 STX16 SURF4 SYVN1 TCTN1 TEX261 TMED10 TMED2 TMEM132A TMEM17 TMEM62 TMEM67 TMPRSS2 TNMD TSHR TUSC3 UPRT UVRAG VPREB3 VPS13A VWF WIPI1 XK ZMPSTE24 ZSWIM7

Column: pone.0240149.s003.xlsx-i_Interaction_top_scores-Unnamed_2
Genes (150): ACBD5 ACE2 ACO2 ANPEP ANXA2 APOC4 ATF5 ATP6V1G1 BBC3 BCL2 BCL2A1 BCL2L1 BCL2L2 BSG BTF3 C1QTNF6 CAMLG CARTPT CAV1 CD209 CD9 CEACAM5 CEACAM6 CEACAM7 CEACAM8 CHEK2 CHMP2B CHMP4B CLDN10 CLEC4G CLEC4M COPB2 CSRNP3 DCTN2 DDAH2 DDX1 DDX5 DNAJB1 DPP4 EEF1A1 EVA1B FGL1 FGL2 FKBP1A FUOM FURIN G3BP1 G3BP2 GAL GBF1 GHRH GLIPR1L2 GRXCR1 GSK3A GSK3B HGS HNRNPA1 HNRNPA2B1 HNRNPA3 HRK HSPA9 HSPD1 IFTAP IKBKB IRF3 JUN KCNK17 KIF11 KPNA2 KPNA4 KPNB1 LAS1L MACROH2A2 MARK3 MCL1 MIF4GD MKRN2 MKRN3 MSRB1 MT-CO2 MT-ND4L NAALADL1 NACA NDUFA10 NMT1 NOMO3 NONO NPM1 NUCLEOLIN PABPC1 PABPC4 PARP1 PFDN5 PHB1 PPIA PPIG PPIH PPP1CA PPP1R36 PPP1R3E PPP1R3G PRKRA PSMA2 PSMC2 PSMD1 PTBP1 PYY RCAN3 RPL13A RPL19 RPS20 RRM2 RSL24D1 RYBP SCFD1 SERPING1 SFTPD SGTA SKP2 SLC10A1 SLC34A2 SLC45A1 SLC7A14 SMAD3 SNAP47 SNX9 SPECC1 SRP54 STAT5A STX5 SYNCRIP TERF1 TFEB TGFB1 TINAG TMEM132C TMEM225 TMEM45B TMPRSS2 TWF2 UBE2I UPK3A VKORC1 XPO1 YKT6 ZCCHC24 ZCCHC9 ZCRB1 ZP4 ZSWIM3

Column: pone.0240149.s003.xlsx-j_Lung_infection_top_scores-Unnamed_2
Genes (152): ARHGAP23 ASPA ATG4D AZI2 BATF2 BCAS1 BDKRB1 BLTP3B BPIFB3 C10orf62 C6orf62 CALHM2 CC2D1A CCL19 CCL20 CCR1 CCR6 CD200 CD72 CER1 CFB CHID1 CILP2 CLCN4 CMC2 CMPK2 CTSZ CXCL10 CXCL11 DACH2 DAND5 DDI2 DDX60 DHX58 DLK2 DMRTC2 DTX3L EBF4 EBI3 EIF2AK2 EMX1 FSTL4 FUT4 GBP1 GLT8D1 GSX1 GTPBP6 HELZ2 HERC6 HOXB8 IFI16 IFI27 IFI35 IFI44 IFI6 IFIH1 IFIT1 IFIT1B IFIT2 IFIT3 IFITM1 IFITM3 IFNA14 IFNA2 IFNA6 IFNA7 IFNAR2 IFNB1 IFNL1 IFNL3 IL10 IL12A IL12B IL1A IL21 IL22 IL22RA2 IL27RA INHBB IRF1 IRF3 IRF7 IRF9 ISG15 KCNJ2 KCNJ8 KIF24 LRRC71 MASP2 METTL25B MIOX MIXL1 MT-ND4L MUC6 MX1 NLRC5 NODAL NRROS OAS1 OAS3 OASL OPN5 OR56A4 P4HTM PALD1 PARL PARP10 PARP9 PCSK7 PDCD1 PGF PLSCR1 POLR2F PPP1R3A R3HDM1 RBM38 REC8 REXO1 RIGI SAMD9 SAMD9L SCARF2 SEC14L1 SEPSECS SERPINA10 SERPINB7 SIGLEC10 SLC29A1 SLC35A2 SOX15 SP110 SPCS3 STAT1 STAT2 STK17B TAAR9 TEF THEMIS2 TLX2 TMEM187 TMEM210 TMEM259 TMPRSS3 TNXB TRIM14 TRPC7 TSPAN6 VENTX ZC3H10 ZNF467 ZNF611 ZNF692

Column: pone.0240149.s003.xlsx-k_ARD_top_scores-Unnamed_2
Genes (155): ACP5 ADAM28 AHSP AIM2 ALAS2 ANXA7 APOE ARG1 ARRB1 ARRDC3 ATF3 ATG12 ATP1B1 BACE2 BRIX1 C1QA C1QB C1QC CBFA2T2 CCL13 CCL2 CCL23 CCL3 CCL5 CCL8 CCR3 CD244 CD247 CD2AP CEBPD CH25H CLU CMKLR2 CNOT7 CORO1A CSF1R CSF3 CTSG CTSL CUL7 CXCL10 CXCL5 CXCL8 CXCL9 DAB2 DAB2IP DDX55 EGR2 ELANE EPAS1 EPB42 ETS2 F5 FABP4 FASN FAT1 FBN2 FKBP5 FMNL1 FOXC1 FOXC2 FRAT1 GADD45A GCH1 GEMIN5 GRB10 GZMA GZMB HBB HBD HBG1 HLA-DOA HLA-DPA1 HLA-DQA1 HLA-DQB1 HLA-DRA HLA-DRB1 HLA-DRB3 HLA-DRB4 HP IDO1 IFIT3 IFNG IL12A IL18 IL18R1 IL18RAP IL1A IL1B IL2 IL33 IL4 IL6 IL7R IMPA1 ITGA4 ITGB5 ITM2C JUN KTN1 LAT LMNA LRP4 LYAR MAP2K6 MAPK13 MMP8 MRPL43 MYO10 NCOR1 NFE2 NRP1 OLR1 OTUB2 PDCD4 PLAU POLR1B POMGNT1 PPARG PRF1 PRKCB PROS1 RALGDS RGCC RPS16 RPS5 RPS6KA5 RSL1D1 SDC2 SELL SLC4A1 SMPD3 SNRNP70 SPINT1 SPP1 SRSF10 STOM TAX1BP1 TBC1D8 TFRC TGFB1 TLE4 TLE5 TNF TNFSF10 TOP2A UBQLN2 UCHL1 USF2 VEGFA VPS28 WDR73 ZMYND8 ZNF496 ZNF638

Column: pone.0240149.s003.xlsx-l_Pirfenidone_seeds-Unnamed_0
Genes (6): FURIN MAPK11 MAPK12 MAPK13 MAPK14 TNF

Column: pone.0240149.s003.xlsx-m_Melatonin_seeds-Unnamed_0
Genes (7): CALR EPX ESR1 HTR2B MTNR1A MTNR1B NQO2

Column: pone.0240149.s003.xlsx-n_Entry_points_seeds-Unnamed_0
Genes (5): ACE2 BSG FURIN HSPA5 TMPRSS2

Column: pone.0240149.s003.xlsx-o_Interaction_seeds-Unnamed_0
Genes (114): ACBD5 ACE2 ACO2 ANPEP ANXA2 ATF5 ATP6V1G1 BCL2 BCL2A1 BCL2L1 BCL2L2 BSG BTF3 CAMLG CAV1 CD209 CD9 CHEK2 CHMP2B CHMP4B CLEC4G CLEC4M COPB2 DCTN2 DDAH2 DDX1 DDX5 DNAJB1 DPP4 EEF1A1 FGL2 FKBP1A FURIN G3BP1 G3BP2 GBF1 GSK3A GSK3B HGS HNRNPA1 HNRNPA2B1 HNRNPA3 HSPA9 HSPD1 IFTAP IKBKB IRF3 JUN KIF11 KPNA2 KPNA4 KPNB1 LAS1L MACROH2A2 MARK3 MCL1 MIF4GD MKRN2 MKRN3 MT-CO2 MT-ND4L NACA NDUFA10 NMT1 NOMO3 NONO NPM1 NUCLEOLIN PABPC1 PABPC4 PARP1 PFDN5 PHB1 PPIA PPIG PPIH PPP1CA PRKRA PSMA2 PSMC2 PSMD1 PTBP1 RCAN3 RPL13A RPL19 RPS20 RRM2 RSL24D1 RYBP SCFD1 SERPING1 SFTPD SGTA SKP2 SMAD3 SNAP47 SNX9 SPECC1 SRP54 STAT5A STX5 SYNCRIP TERF1 TFEB TGFB1 TMPRSS2 TPSAB1 TPSB2 TWF2 UBE2I VKORC1 XPO1 YKT6 ZCRB1

Column: pone.0240149.s003.xlsx-q_ARD_seeds-Unnamed_0
Genes (391): ABCC3 ABTB3 ACER3 ACOT4 ACP5 ACTR6 ADAM28 ADGRG5 AGRP AHSP AIM2 AKR1C1 AKR1C2 AKR1C3 AKR1C4 ALAS2 ANKRD22 ANXA7 APOC1 APOE ARG1 ARMC1 ARRB1 ARRDC3 ASGR2 ATF3 ATG12 ATP1B1 ATP6V0A4 AVPI1 AXL B4GALT3 BACE2 BCAT1 BCAT2 BHLHE41 BPI BRIX1 C1QA C1QB C1QC CBFA2T2 CCL13 CCL2 CCL20 CCL23 CCL3 CCL3L1 CCL3L3 CCL5 CCL8 CCR3 CD1D CD244 CD247 CD276 CD2AP CD83 CDK5RAP2 CEBPD CFD CH25H CHI3L1 CHST15 CLCN4 CLDN23 CLDN7 CLEC4D CLU CMKLR2 CNOT7 CNPY2 COLEC12 COPG1 CORO1A COXFA4L3 CRACDL CRISPLD2 CRY1 CSF1R CSF3 CTSG CTSL CUL7 CX3CR1 CXCL10 CXCL16 CXCL5 CXCL8 CXCL9 CYB561 CYP1B1 CYP27A1 DAB2 DAB2IP DDX4 DDX55 DEFA4 DGAT2 DHDH DYRK2 DYSF E2F2 EFHC1 EGR2 EIF4E3 ELANE EMP1 ENPP4 EPAS1 EPB42 ERCC1 ERLIN2 ERRFI1 ETS2 EXOSC4 F5 FABP4 FAM89A FASN FAT1 FAT4 FBN2 FGD5 FGF13 FKBP5 FLVCR1 FMNL1 FOXC1 FOXC2 FPR3 FRAT1 G0S2 GADD45A GALNT14 GALNT6 GAPT GCH1 GCHFR GEMIN5 GIMAP4 GIMAP6 GLDN GNLY GPCPD1 GPER1 GPNMB GPR162 GPR84 GPX3 GRB10 GYG1 GZMA GZMB GZMH HBA1 HBA2 HBB HBD HBEGF HBG1 HLA-DMB HLA-DOA HLA-DPA1 HLA-DPB1 HLA-DQA1 HLA-DQB1 HLA-DRA HLA-DRB1 HLA-DRB3 HLA-DRB4 HLTF HP HPGD HS3ST3B1 HSPA1A HTRA4 HVCN1 ICAM3 IDNK IDO1 IFI27 IFIT3 IFNA4 IFNG IL12A IL18 IL18R1 IL18RAP IL1A IL1B IL2 IL33 IL4 IL5RA IL6 IL7R IMPA1 INF2 IPO11 ITGA4 ITGA7 ITGB5 ITM2A ITM2B ITM2C JUN KCNAB1 KCNE1 KLRB1 KTN1 LAT LCN2 LGALS12 LGMN LHX4 LILRA3 LMNA LPL LRP4 LYAR MAOA MAP2K6 MAPK13 MAPK1IP1L MCTP1 MLPH MMP8 MPO MPP3 MRPL43 MRPL9 MS4A3 MS4A4A MSR1 MSRB1 MTARC1 MTHFD2 MXRA7 MYO10 NACC2 NAIP NCOR1 NDUFS6 NFE2 NHS NKG7 NLRP3 NOL4 NRP1 NUS1 OLAH OLR1 OPLAH OTUB2 OXCT1 P2RY10 PADI4 PAIP2 PCOLCE2 PCP4L1 PDCD4 PDGFC PHACTR1 PLA2G2D PLAC8 PLAGL2 PLAU PLEKHO1 PMP22 POLR1B POLR3E POLR3GL POMGNT1 POU2AF1 PPARG PPIC PPP2R5C PRF1 PRIM2 PRKCB PROK2 PROS1 PRRX2 PRSS33 RAB37 RAB7B RABGAP1L RABIF RALGDS RALGPS1 RASSF2 RGCC RGS12 RGS18 RIPOR2 RMDN3 RNASE2 RNASE3 RPGRIP1 RPH3A RPS16 RPS5 RPS6KA5 RPUSD4 RSL1D1 S100A12 SAMSN1 SCD SDC2 SDSL SEL1L3 SELL SH3PXD2A SIPA1L2 SLAMF8 SLC11A2 SLC16A10 SLC19A3 SLC25A39 SLC47A1 SLC4A1 SLC51A SLCO1B1 SLCO2B1 SMPD3 SMPDL3B SNRNP70 SP6 SPINT1 SPNS3 SPP1 SPPL2B SPRED1 SRSF10 STK10 STOM SULF2 TAX1BP1 TBC1D8 TCTA TESC TFB1M TFEB TFRC TGFB1 TIGD3 TIMP3 TIPE2 TLE4 TLE5 TLR5 TM4SF19 TMEM158 TMEM165 TMEM51 TMEM71 TMEM74B TMT1B TNF TNFSF10 TOP2A TRAF3IP3 TSPAN13 TSPAN31 TWSG1 UBAC1 UBQLN2 UCHL1 USF2 VAMP4 VEGFA VMO1 VNN1 VNN2 VPS28 VSIG4 VWA5A WDR73 WWC2 ZDHHC19 ZDHHC20 ZFP64 ZFTRAF1 ZMYND8 ZNF329 ZNF496 ZNF638 ZNF688 ZNF692 ZSCAN18
